Paper: PMC6600120 (part 1 of 2)
Source: Rummagene, which extracts columns of genes from supplementary tables. Genes are given as human symbols even where the study used another organism, and not in the table's order.

Column: main.nxml--Gene
Caption: 11 of 638 genes (**Table 3**)  Summary of selected gene displaying correlation between promoter CpG methylation, expression. and adipose morphology.avs CpG methylationcFDRADH1BAQP7AZGP1C14orf180CAMK1GYG2HADHPCPFKFB3PRKAR2BRXRG
Genes (11): GYG2, PC, PFKFB3, AQP7, C14orf180, RXRG, PRKAR2B, CAMK1, HADH, AZGP1, ADH1B

Column: mmc2.xlsx-ST2-Unnamed_0
Caption: Multimedia component 2
Genes (15): B2M, LAIR1, HADH, FABP4, RXRG, GYG2, C14orf180, PRKAR2B, ADIPOQ, AQP7, PFKFB3, CAMK1, ADH1B, AZGP1, PC

Column: mmc2.xlsx-ST3-Unnamed_0
Caption: Multimedia component 2
Genes (1067): LRP1B, FCGR2A, EIF4EBP1, TOR1AIP1, COL5A1, ARHGAP21, AZGP1, TGFB1, LRP11, RHOB, ITGB2, SLC35F6, UHMK1, NOTCH3, GPHN, RWDD2A, CTSH, KIF22, LIPA, VMP1, NWD2, VLDLR, PKD1, UGGT1, YKT6, CLU, GPD1L, RNF125, S100A11, ECHDC3, SLITRK4, TAF13, SLC27A1, SHKBP1, NLK, MFSD1, PDGFA, PKP2, PNPO, ARHGDIB, PDIA6, NCEH1, KPNA3, UTS2B, SLC22A25, ADH1B, UCHL1, C1orf162, UBE4B, TTC36, ENOX1, FBXL20, FAM53B, RNF144B, SLC25A13, RBM47, MAOB, CCDC80, STX3, RFC1, EIF4B, SLC19A1, CTSS, CD53, ADA2, CYP3A7, LDHD, CALCOCO1, CANX, YWHAH, GMCL1, YPEL1, FAM171A1, CD9, ARHGAP15, NCKIPSD, FPR3, CPPED1, SYNJ1, CIDEA, FAABTP, PLIN4, MRPL45, SLC2A4, HOXA3, MAPRE1, ANXA11, PPP3CC, ZNF592, CFL1, GYG2, SIK2, RAB30, MYOF, CASTOR2, TBC1D16, XYLT1, GAS2L3, FUCA2, TUBA1C, SLC24A3, PTPRU, HPRT1, NFX1, NDFIP2, PPARA, DHTKD1, SCARB2, HMGXB4, CDK6, TLR7, SIRT1, ANKDD1A, INSYN1, PAM, ACTR1A, ECI1, NEDD4L, BCAT2, ADAM28, CD52, PCBP3, CPEB4, ETV6, CSGALNACT2, TNMD, PWWP2A, TARS3, RAD21, LHFPL2, TNS2, DOK5, ARHGAP11A, TLE5, TIGAR, CENPN, OSBPL11, RNASE6, AP1B1, RBP1, NETO2, MCUB, SEL1L3, ABCC3, HYOU1, FCGBP, WBP1, PDE7A, SIPA1L1, SLC39A11, SEMA3C, SHTN1, STARD7, SCAPER, TM7SF2, ANKRD1, PRKAG2, HSP90B1, HMOX1, ATP13A3, LGMN, SERPINB6, TENM3, POPDC3, MLXIPL, C5AR1, ADHFE1, TNRC6C, HROB, ORMDL3, CCNA2, PILRA, BPNT2, SPRED1, LRRC59, CPA3, HADH, SERPINB8, PPFIBP2, TRAK1, GALT, PSMD14, ADAM12, SH2B3, RUSF1, KIAA0513, VNN1, TM9SF2, DCT, MAP2K1, VGLL3, CHMP7, ATP6V1B2, SPTB, PRDX6, FLI1, GREB1L, PLA2G7, SLC27A4, NDUFB8, ITPK1, ZNF395, UCKL1, VOPP1, DNAAF9, HSF1, CNNM3, RGMB, WDR7, DSEL, CD84, RAB2A, P2RX7, NFIA, CKS1B, PIGT, SIX4, WDR74, ANXA4, UCHL3, DAPK2, ACTG1, TRIM16, NDST1, SEC23B, MSN, CLEC7A, HLA-DMB, LAIR1, CDAN1, PYGM, ALDH6A1, SLC38A6, SLC7A4, BFAR, RERE, SLC19A3, STK17A, AKR1C3, CERS6, NIPSNAP3B, ST14, IKBKE, SLC35G1, LCP1, TXN, RORB, PHB2, BNC2, PSAP, CMA1, FKBP14, ASH2L, TRAF3IP2, ZNF546, CMTM3, RNF121, TDRD5, CTH, RCL1, STAT3, RRBP1, ATP6V1A, PRTG, ERO1A, TRARG1, COL16A1, BNIP3L, TMEM132C, MCM7, SLC36A4, XPOT, HOXA2, SLC26A2, KIF21A, SCN7A, VEGFA, ADAMTS5, RNF150, FDFT1, TBC1D8, GLB1, PGAM4, SLC35B1, TAX1BP3, TSLIG3A, OXA1L, YPEL5, CD68, KCNA2, KIT, TP53I11, AKAP13, MS4A6A, TBX4, ADAMTS15, SLC30A1, SLC35B4, NPC1, TMEM256, SLAMF8, ANO6, PAXIP1, ITGAX, WBP2, CDKN1B, PNPLA7, STK38, PHLDA1, DOK2, RFFL, RASSF6, C3AR1, GRN, MACF1, ALDH1A3, SPP1, ZMPSTE24, WSB2, SVIL, FAU, TMEM181, PER3, GLIPR2, ZNF771, SLC19A2, ZYX, ZNF334, FAM20A, FRMD1, CCR1, HIPK1, PCCA, SNCG, KIAA1958, HELZ, C14orf180, FAT1, TOP2A, RNLS, ACOT9, RGS1, PPT1, CIT, NDUFB11, ADH1C, AKT2, MYO5A, CAMK1, THRB, HLA-DRA, LRP6, CSTA, HAVCR2, BAG4, AGO1, BMP3, CSNK2A1, TRAM1, RXRG, AIMP2, CA3, ZDHHC3, POTEM, PICALM, CHIT1, ST6GALNAC6, GALNT1, TNFSF8, ABCC9, TEAD1, PKM, ELN, TSEN2, TOX3, LGALS9B, CSAD, DPEP2, KLHL31, EHD4, CHST11, NUDT3, ANXA5, LASP1, FAXDC2, PPP1R12B, ARNT, LIN7A, B4GALT5, MKNK2, MSTO1, RRM2B, IGBP1, VSIG4, PALLD, HAAO, PIK3CG, GPR155, ARFGAP2, TBXAS1, UBR4, KCNAB2, CDH11, NCF2, ZSWIM6, COTL1, USF3, AGPAT5, CDKL5, CORO1C, CCN5, RPN2, RAC2, EMILIN2, HCK, WDR26, MS4A6E, AAK1, AMPD3, AQP7, CYP1B1, ARHGEF26, UBN2, C1S, ZC3H6, SPAG17, ADRB1, PHLPP1, LCLAT1, BCKDHB, PDLIM1, EYS, FHIP1B, KIF5B, ELOVL1, FAM156A, COQ8A, MRC1, SMPD1, EPDR1, RPS6KA3, MCTP1, GASK1B, PARP4, MID1, ECT2, S100A10, BTG3, CEP95, PCDH18, PLIN3, CD163, MERTK, C5, SETMAR, ARRB2, HIGD2A, SLAMF7, ACTR3, ELMO2, FAM120C, SOX5, ITGA5, MAP1B, PHC3, PLBD2, GINS3, ATR, BGN, ATRN, CYTH4, STIM1, OR52E2, SYNC, IFI30, RGS22, KCNB1, GLUL, SLC16A6, SLC18B1, ENO1, SLC38A12, SLC39A10, ADAM17, GDF10, EIF3H, AKAP1, CKB, TENM4, GTF3C6, CCND2, ACP5, RARRES2, DOCK6, SIRAL1, ITGAV, MARK1, LAMP2, CFH, YARS1, NSF, DEPP1, SF3A2, ING5, CEP15, PTPA, ECPAS, PRSS12, TM4SF19, F2R, CTNNAL1, PTDSS1, BPGM, SYT17, SPARC, TNFRSF10A, PFKFB3, OGFRL1, TYROBP, SLC41A2, PHKA2, CDKN2B, ADAM10, EVI2B, FXYD1, ZNF337, FHOD3, PTGFR, TNFRSF1B, HSPA4, WDR86, PRMT7, PM20D2, COX14, CCNYL1, PLEK, RPL35A, SOD3, CLTC, CUL7, ANKRD53, EEF2, PLA2G15, IARS1, PDLIM4, GJC3, FANCE, HSPA8, GBA1, CCNG2, RNF19A, UBTD1, LGALS9C, PSME3, PHLDB2, VCAN, ZXDB, CENPV, SLC71A2, HLF, FRMD4A, HOXA6, FADS3, CACNA2D1, USP5, TYRO3, RAB5IF, INHBB, TNIP1, CACUL1, DENND5A, HSD17B3, GALNT10, UBP1, MYO9B, SPON2, SFT2D2, FCGR2B, RBM4B, NRAS, MDFI, NMT2, CTSB, MFAP5, PTPRC, ASAH1, DPP3, PEA15, FSTL1, PLD3, MAU2, SLC9A7, CTPS1, METTL26, ACTN1, TPM3, RAP2A, NCAM2, AKR1B1, BPHL, GEMIN7, PHKG1, RPS27, PGAM1, NAA40, SLC15A3, AGPAT3, AOAH, C6, ADH1A, LPCAT1, RPS16, DYRK2, RPL41, SCP2, SRPK1, ITGAM, SEMA3G, CALU, DBP, TOB1, PLCG2, KPNA1, CITED2, GPC1, SLC39A9, WASHC1, LSM14B, MAP4K4, CDC20, RDH10, CFHR2, MAP3K1, PIP4K2A, SLCO3A1, ACVR1C, ARHGAP20, GCHFR, SLC25A6, SLC27A2, H4C3, ALCAM, FSTL3, NR3C1, LYZ, GPRASP2, EIF4A2, MRPL10, CORO6, STAB1, CD248, ENC1, SCRN2, FILIP1L, CTSD, CNTFR, CDCA7L, MELK, FXR1, CCNF, SLC36A1, GLIPR1, CTSZ, TNC, LONRF1, TMEM267, MVP, H4C2, CLPTM1L, ZFAND5, PDIA4, ZBTB16, ATF7, PRKAR2B, CIPC, ALK, USE1, SLAIN1, HHIPL2, BTK, PI4K2B, USP40, LILRB2, WDR59, GPR141, MKS1, MMP7, PLEKHJ1, SRXN1, CST3, MRPL9, TMTC2, AKIRIN2, ACSS3, EZH1, MMS19, KPNA2, RPLP2, BCAT1, EBF1, PGRMC2, IL1RN, AASS, FKBP1C, PAIP2B, SMARCC2, POLI, GORASP2, ARL15, KLF9, DVL2, MAP3K5, RGL1, VSNL1, CFHR1, AKR1C2, PTPN11, ABHD14A-ACY1, EYA1, TST, FICD, CFAP68, LYN, CXCL16, TRPV2, PSAT1, MSR1, TBC1D17, DOP1B, ARHGAP32, MARCKS, SYK, CCND1, SQLE, INTU, CCN2, RGS10, ABHD14A, CD74, PHF13, TK2, FAM161A, ATL2, IRF8, GKAP1, STX2, KCTD12, SMURF1, PDK2, CTTN, ARL4D, LPCAT2, INPP4A, CHST2, FERMT3, GHR, NME1, RCBTB2, HPD, ENTPD4, KCTD10, ARHGEF28, STOX1, AFG1L, RPAP1, RFX5, TIMM17A, MATN2, TTC13, RPRD2, ALAS1, HNRNPAB, IL10RB, PDCD1LG2, CTSK, MPP1, DDR2, SEL1L, APOB, PLXNB1, CCDC81, TRAM2, SLC7A10, RPP38, HDAC5, EIPR1, CISH, SRPRB, BUD13, ETV3, HYCC2, SEMA4B, SPCS3, FGR, PNO1, COL6A6, ABCC4, CHI3L1, PTEN, FCGR2C, CYBB, DEGS1, ADAMTS10, NDRG4, CLN8, CILK1, HTRA1, ALPK3, BTBD8, MAP2K3, MMP9, RBM10, THYN1, ATP2A2, FOXN2, CCPG1, VAMP2, KLHL5, CD109, MOCS1, CDK5, IGSF6, PSMD1, LAMB3, UNC13C, PKD1L2, ST3GAL6, BCKDHA, HSPB8, TEX2, SAMHD1, PXMP2, PLXDC2, LRFN3, EIF2AK1, FGFBP2, DNM1L, OLFML2B, ILRUN, PRRX1, P2RX6, VAV3, PTPN12, CALR, HLA-C, TUBB2A, KCNA4, SH2D4A, CHODL, BRCA2, DNM2, GMIP, AP2S1, TPST2, EMD, SLC4A4, CRTC3, GSR, MPPED2, PC, PHF8, HGF, PMM1, FAM221A, FAR1, RPN1, CD59, VAMP8, THEMIS2, DDX39B, GRIN2B, SPX, RPL6, ADSS1, RRS1, TFEC, CSNK1G3, GRB2, CES1, ATP5MC2, TGFBR2, MN1, DNAJC19, MINDY1, MAN2A1, PECAM1, MPEG1, CIART, ETF1, SLC22A17, LILRB5, CTHRC1, FYB1, ANPEP, UBL3, RCOR3, STS, LAPTM5, NDRG3, IRAK1, HCST, STK17B, OLFM1, BMP2K, BHMT2, SHLD2, MAF1, PDIA3, HEBP1, FBLN7, COX5B, LAMB2, FAM13A, TMCO6, PHF3, TAOK3, MKX, EGFL6, ABHD2, GAB1, MGAT1, IL10RA, ARPC2, FAM156B, LEP, KCNJ2, GPR146, COL12A1, MANSC1, NRIP1, TMEM120A, CD300LB, HEXB, ENTPD1, THRA, NPR3, NPR1, EIF4EBP2, MAVS, PTPRJ, CILP, YWHAB, ABCA3, ZBTB4, TCEA3, MTM1, DTX4, SCMH1, F13A1, NAV1, SLIT2, LETMD1, NCF4, SGTB, CTSA, ITGB5, IRS2, GM2A, MYOM1, YWHAG, GNG2, FAR2, MTHFD2, ESR1, SERINC2, ETFA, EFS, HSPA5, H4C4, MSC, GNB1, ZMYM3, TMEM25, FITM2, GOLGA8J, LRRIQ3, ZNF264, RNF152, DHRS9, CEP78, TPSB2, NOMO2, KIFAP3, RABGGTA, GNAI2, CAP1, CNKSR2, SRPX2, PCK2, ADRB3, HSD11B1, GNB4, IQGAP2, MFAP4, TMSB4X, PARP15, AP2M1, HSPA13, FPGS, GPT, ATP6AP2, HLA-B, SCAI, RASSF4, PHGDH, SZT2, JMJD7-PLA2G4B, CBR1, XRCC1, APP, CALCRL, ITGB3, GNS, DLG5, DCXR, DYNC1H1, HDDC3, CLIC6, KIAA0930, ACTR2, PDE3A, SPTAN1, UBE2K, ABCC1, SART3, EIF2B4, ANXA7, NCKAP1L, NLN, GMFB, CCL22, IL2RG, CD44, SPATA7, VKORC1L1, ABHD5, VPS72, DPF2, LSG1, SERPINE1, RAB31, NQO1, KANSL3, PLEKHA1, ACTB, SUOX, BRD8, STK38L, LOXL2, XAGE3, NTRK3, NUP188, ATF2, ZNHIT3, KLF15, PLEKHO2, CD33, LOX, FMNL1, MYO1E, MRPS24, GCLM, TTL, CDC34, ITGA6, RASSF2, STXBP1

Column: mmc2.xlsx-ST5-Unnamed_0
Caption: Multimedia component 2
Genes (461): GHR, GRIN2B, ADA2, ADRB3, F2R, PTPRJ, ASAH1, MAP3K5, PLCG2, S100A10, LILRB5, DVL2, SH2B3, FGR, SPCS3, GNB1, TM7SF2, H4C2, MFAP4, C1S, AKR1B1, CD300LB, CTSK, ARRB2, BCAT2, DNM2, IL2RG, DOK2, NPC1, VAMP2, LAIR1, LILRB2, STXBP1, GCLM, NLN, NTRK3, CD109, CISH, PTEN, GLIPR1, VAMP8, NSF, ZBTB16, ENTPD1, PSAP, FPR3, PPP3CC, FCGR2A, YKT6, TYROBP, CLU, VAV3, ARHGAP11A, YPEL5, APP, GAB1, PPT1, ATP2A2, SLC26A2, NRAS, CCNG2, DSEL, PCK2, COL12A1, COL16A1, RARRES2, SPTB, FAM13A, ECT2, MSR1, ATP6V1A, CDC34, ITGB3, PPP1R12B, DHRS9, NCKAP1L, DHTKD1, BTK, ANPEP, ANXA5, YWHAB, MAP2K3, CD33, GNG2, BPGM, RDH10, PTPN11, SPRED1, HSPA4, LAMB3, MYO9B, STAT3, PLEKHO2, SEL1L, SERPINE1, PFKFB3, BRCA2, IKBKE, AIMP2, SYK, RPS16, ENTPD4, PGAM1, VKORC1L1, AKAP13, MACF1, SYNJ1, ATF2, STAB1, CAP1, THRA, ARHGAP15, ITGA6, HYOU1, COX5B, GNB4, HLA-C, LOXL2, H4C4, ELMO2, AP1B1, CTSZ, FERMT3, RPL35A, RAB31, DDR2, ALDH1A3, MAP2K1, ESR1, ACP5, BGN, MKNK2, RXRG, LAMB2, SLC2A4, ACTR1A, VSIG4, XYLT1, PLA2G15, IARS1, PHKA2, ARHGEF26, GBA1, MMP9, PHGDH, ACTB, VEGFA, HSPA5, HDAC5, MVP, PEA15, ITPK1, TMSB4X, CLTC, GLUL, IRS2, SLC19A2, S100A11, YWHAH, CALR, AASS, PRKAG2, AKT2, ALAS1, TLR7, IQGAP2, CD53, LYN, ADAM10, PTGFR, GRN, SPTAN1, EMILIN2, NCEH1, HLA-DMB, CCNA2, JMJD7-PLA2G4B, ST3GAL6, SLC27A4, SLC19A3, CD44, C3AR1, SQLE, ARNT, CLEC7A, ABHD14A-ACY1, MARCKS, SEC23B, MMP7, MYO5A, AGPAT5, AMPD3, GNS, CTH, HLA-DRA, KIF22, GNAI2, CYBB, F13A1, PDIA4, PHLPP1, KCNAB2, TPM3, C6, AQP7, GYG2, RRM2B, ADH1C, PC, CD9, PICALM, BPNT2, SERINC2, PYGM, CCL22, TRAK1, UBE4B, FCGR2C, NCKIPSD, CCND2, PARP4, PRDX6, DCXR, ALDH6A1, CIT, ENO1, MAP3K1, UGGT1, HMOX1, PKM, GPC1, RHOB, KIF5B, ITGB5, STX2, STX3, SLC7A10, ARHGAP20, TNFRSF10A, CD163, UBR4, AP2S1, B4GALT5, ELN, INHBB, CD68, ARHGDIB, NLK, PDIA3, INPP4A, ANO6, GRB2, MERTK, GPT, VLDLR, APOB, SCARB2, DYNC1H1, AAK1, ADAM17, DCT, GALT, CCND1, PGAM4, NOTCH3, COX14, PKP2, CD74, NUP188, IRAK1, IL10RA, CTSA, FAXDC2, ABCC1, CSNK2A1, CYTH4, TBXAS1, EIF4EBP1, COL6A6, EIF2AK1, CANX, ACTG1, SPP1, EEF2, FXR1, C5, CSGALNACT2, PTPRC, MFAP5, RPL6, AGO1, COL5A1, CHI3L1, EIF3H, MSN, SIRT1, MLXIPL, PLD3, HLA-B, RPL41, HGF, PSME3, SLC19A1, ARHGEF28, ATP6V1B2, EIF4B, CHST11, ITGAV, SUOX, LAPTM5, PSMD1, TXN, LGMN, ACTR3, GSR, RFX5, COTL1, SCN7A, CTSD, CNKSR2, FAU, RRBP1, PSAT1, ZYX, H4C3, IL10RB, HCST, ALCAM, ADH1A, LPCAT1, PI4K2B, TUBB2A, VCAN, LEP, UNC13C, SLC25A13, BCKDHA, HAAO, CHIT1, TRAM1, PDK2, BCAT1, THRB, CPA3, TGFBR2, MTM1, PPARA, BHMT2, CDK6, PLEK, MAOB, SIK2, LIPA, AGPAT3, ADH1B, ITGB2, SERPINB8, RAC2, TNRC6C, SPARC, EMD, RPLP2, GLB1, PECAM1, CFL1, TGFB1, PIP4K2A, PRKAR2B, ITGA5, ADRB1, TNFRSF1B, RPS6KA3, TST, NCF4, CSAD, GM2A, TAX1BP3, VNN1, ALK, LAMP2, CDKN2B, LOX, PSMD14, LHFPL2, HSPA8, ITGAM, SCAI, CKS1B, ATP6AP2, HSP90B1, ACTN1, SLC27A2, CHST2, USE1, RPS27, HTRA1, MAPRE1, CENPN, ABCC4, CACNA2D1, CDKN1B, STIM1, ARPC2, FUCA2, DEGS1, BCKDHB, STS, PDIA6, SERPINB6, AP2M1, CPPED1, KIT, NQO1, LYZ, ORMDL3, FDFT1, ABHD5, FCGR2B, NCF2, SLC27A1, YWHAG, NDST1, SMPD1, PIK3CG, CKB, PHKG1, CTSS, RPN2, HPD, C5AR1, KIFAP3, FMNL1, CST3, CD84, TNC, CTSB, ARHGAP21, ITGAX, ARHGAP32, HEXB, CMA1, HCK, ACTR2, CD59, MRC1, PLA2G7, PDGFA, CTTN, NPR1, CALU, TUBA1C, CDC20, CFH, MAVS, AKR1C3, GMIP, CTSH, ADAMTS5, RPN1, PTPRU, IFI30

Column: mmc2.xlsx-ST7-Unnamed_0
Caption: Multimedia component 2
Genes (630): CA3, GKAP1, STAB1, IGSF6, PCBP3, NLK, PYGM, CIPC, PDLIM1, ALAS1, MAP1B, PDGFA, UBR4, LAMB3, TBX4, PGAM1, EYS, LRFN3, IL1RN, CNNM3, STXBP1, KCNB1, MATN2, HCK, PCCA, KIF21A, ZC3H6, PHLPP1, TLE5, HGF, SEMA3C, SHKBP1, HAVCR2, CCR1, CFH, GAB1, RNF150, EHD4, GMCL1, MAP2K3, USE1, PCK2, VGLL3, TP53I11, DENND5A, FAM221A, ADAM10, FANCE, ARNT, SLC19A2, RPN1, ABCC4, KIAA0930, ECPAS, PLXNB1, CD53, ST3GAL6, TCEA3, ENTPD1, KIAA0513, STAT3, ITGAV, TBC1D8, CHST11, CD33, EBF1, SLC39A11, ESR1, CCDC80, AKT2, SLC27A2, SLC7A4, CDKL5, FXR1, VSIG4, COL16A1, BHMT2, CTSZ, ING5, BTG3, TYRO3, SRPX2, TOB1, MAOB, ATL2, KCTD10, YARS1, TNC, GRN, TST, ANXA4, CD300LB, PHF13, HMOX1, MAP3K5, ADHFE1, PLIN4, AOAH, WBP2, CLIC6, DPEP2, AKAP13, PDIA6, CISH, BTK, NSF, HELZ, RERE, LPCAT2, TNS2, MCM7, ITGA6, ANXA11, PSME3, MACF1, ARHGAP21, MFAP4, EIF2AK1, PARP4, OSBPL11, ANXA5, HSPA8, CD109, CILP, ZNF592, CCN2, TMEM120A, EEF2, SYK, LEP, KLHL31, GASK1B, F13A1, LIPA, YWHAG, CCND2, NPR1, PMM1, TRARG1, DOCK6, FBLN7, MYO5A, MFAP5, ARHGEF28, CTSK, SLC25A13, SOD3, COQ8A, ADSS1, EIPR1, STX2, STOX1, LONRF1, WDR59, TNIP1, ARRB2, LPCAT1, ADRB1, NIPSNAP3B, RGS22, PNPLA7, TM4SF19, INTU, KCNAB2, ZYX, SLC19A1, HLF, DOP1B, RPLP2, HSD11B1, GYG2, EYA1, GNB1, TARS3, ATF7, CTSD, CAP1, FGR, RRBP1, EMILIN2, CNTFR, UBP1, NQO1, CLU, ST6GALNAC6, CUL7, HIPK1, WDR86, MGAT1, SLC38A12, SPTB, ADAM28, RNF19A, PIK3CG, FADS3, NPR3, PEA15, MMP9, LDHD, CTTN, PLD3, IKBKE, PHKG1, ENOX1, MCTP1, TRPV2, THRB, STK17A, BCKDHB, VAV3, PDCD1LG2, RDH10, WDR7, SPON2, ELN, TBC1D16, PKD1L2, MAP2K1, PTPRJ, RGL1, C5AR1, CPPED1, OLFML2B, NEDD4L, GAS2L3, ITGA5, DHTKD1, FRMD1, CSAD, BPHL, LAMB2, SLC27A1, RASSF2, SLC7A10, FLI1, PLEKHO2, MKX, CCN5, LOXL2, NRIP1, CORO1C, NTRK3, PER3, CACNA2D1, BNC2, AZGP1, RASSF4, PIGT, CCNF, PSAP, GLUL, VEGFA, CNKSR2, NCF4, UBE2K, RPL35A, RNF121, LRRC59, NOTCH3, GPR141, SCMH1, AKAP1, ETFA, CALCOCO1, RPN2, EIF4B, TUBA1C, ALK, TPST2, AAK1, MYO9B, RGMB, SLC35B4, CD248, FGFBP2, CDK6, EIF4A2, SZT2, HEXB, HADH, LIN7A, DNM2, FAR2, GNG2, ASAH1, DYNC1H1, TOX3, SAMHD1, STX3, NFIA, RNLS, SLC24A3, COTL1, PRKAR2B, AGO1, RGS10, RRM2B, RHOB, APP, ABCC9, THRA, MYOF, PPT1, ABCC1, PTEN, AMPD3, TMEM256, VNN1, ALDH1A3, AP2M1, ITPK1, AP1B1, CENPN, AFG1L, SYT17, SLAMF8, THEMIS2, VAMP8, SLC19A3, PLIN3, ADH1B, NDRG4, CD9, TAX1BP3, CTNNAL1, ALCAM, ARHGEF26, METTL26, FOXN2, GPR146, CACUL1, CTPS1, EIF3H, B4GALT5, CD44, RAC2, PTDSS1, ANO6, DPP3, CRTC3, PHGDH, NUP188, UBTD1, TNFRSF10A, FERMT3, CD59, PKD1, SPARC, TRAK1, SLC4A4, IQGAP2, GPHN, FAM13A, ADAMTS10, TEAD1, LAPTM5, FILIP1L, TM7SF2, PPARA, SLC9A7, ACSS3, LGMN, EFS, SCRN2, SCAI, MAP4K4, TRAM2, RFFL, FSTL3, PCDH18, PTPA, INPP4A, ADAMTS15, RCBTB2, DHRS9, WSB2, TBXAS1, TNFRSF1B, ABHD2, SLCO3A1, MDFI, PTPN11, HTRA1, SVIL, BPNT2, SLC2A4, TLR7, BCKDHA, PLCG2, LCLAT1, PILRA, CHI3L1, DLG5, ITGB5, COL5A1, MOCS1, HLA-DRA, VSNL1, PDK2, C1S, PIP4K2A, NCKAP1L, SEL1L3, MFSD1, MERTK, USP5, ORMDL3, NDST1, RBM4B, GNS, UBE4B, CERS6, CTSB, VMP1, CKB, PARP15, ANKRD53, TMEM181, ECHDC3, TYROBP, PLXDC2, DAPK2, SNCG, CD163, ACTN1, SEMA3G, CIDEA, MINDY1, PHLDB2, FAM171A1, SPRED1, KPNA3, PRKAG2, ABCC3, FAM20A, ACTB, ARHGAP15, PPP1R12B, BCAT1, PC, NCKIPSD, NDUFB8, MPEG1, XYLT1, SH2D4A, PALLD, TMTC2, TENM4, CYTH4, ST14, SERPINB6, KIAA1958, CIT, BFAR, NUDT3, TOR1AIP1, GSR, PHF3, MKNK2, SYNC, LRP6, UTS2B, POLI, SLC22A17, VCAN, LILRB2, SMURF1, IARS1, EIF4EBP2, TUBB2A, PRRX1, RAP2A, ASH2L, RFX5, HSPB8, ZSWIM6, CDH11, KLF15, C14orf180, FAM156A, SPATA7, FAM53B, ETV6, AKR1B1, TGFB1, UCKL1, RARRES2, COL12A1, FDFT1, ADRB3, NCEH1, IRF8, LCP1, TNMD, SLIT2, PLEK, FYB1, GPD1L, ATR, MAF1, PPFIBP2, SMARCC2, FHOD3, STK38, HEBP1, HPD, AQP7, GALNT10, STIM1, DTX4, CD74, RXRG, LRP11, H4C2, IRS2, ELMO2, NDRG3, ITGB2, GLB1, PRDX6, PDE3A, DSEL, PDE7A, CPEB4, FRMD4A, LAIR1, LHFPL2, ABHD14A, PXMP2, HSF1, TMEM132C, VAMP2, HROB, GPT, GHR, SCP2, FPR3, CDK5, GRB2, TEX2, ATRN, NCF2, CD68, MPPED2, ATP5MC2, AKR1C2, CXCL16, IL10RA, ADAM12, MYO1E, RAB31, SIK2, ALPK3, RAB30, TGFBR2, TTC36, VOPP1, SLC35B1, YWHAB, NR3C1, BGN, CSNK2A1, NDFIP2, HOXA6, PKP2, DDR2, HYOU1, ZBTB4, FSTL1, GREB1L, SRXN1, EIF4EBP1, TNRC6C, HOXA3, C6, CAMK1, TENM3, FMNL1, RBM47, SIPA1L1, PFKFB3, ZBTB16, MN1, KCNA2, ZDHHC3, NAA40, MS4A6A, RNF144B, MLXIPL, DEPP1, ACVR1C, ITGAM, ITGB3, CMTM3, KIT, ABHD5, ARPC2, TK2, PRTG, BNIP3L, SLC36A1, PTGFR, LILRB5, ENO1, PNPO, LASP1, TAOK3, YPEL5, LSG1, KLF9, MID1, TRIM16, DNAAF9, GINS3, CCDC81, ADA2, SH2B3, AKR1C3, DPF2, NAV1, SOX5, FXYD1, CTHRC1, LRP1B, HCST, ARL15, TNFSF8, ZNF395, HLA-DMB, GNAI2
